Gene lists read by software from the paper's tables and supplementary files (Rummagene). Names were converted to human gene symbols, whatever the organism studied; row order is not kept.

Genes (9): CD14, CD226, CD4, CD8A, KLRK1, NCAM1, NECTIN2, PVR, TIGIT
Column: biomedicines-09-01608.nxml--Antigen
Caption: samples for 10 min before the flow cytometric staining procedure. Using fluorochrome-conjugated monoclonal antibody (**Table 2**)  Fluorochrome conjugated monoclonal antibodies used in the studyCD112CD14CD155CD16CD3CD4CD8CD56CD226Granzyme BHLA-DRNKG2DPerforinTIGIT

Paper: PMC8615567
